Paper: PMC5012616
Source: Rummagene, which extracts columns of genes from supplementary tables. Genes are given as human symbols even where the study used another organism, and not in the table's order.

Column: dddt-10-2745.nxml--Inflammatory_factor_ligands
Caption: use as candidates for anti-inflammation therapy because of their major role in muscle regeneration.66 **Table 3**  The upregulated inflammatory factors and their receptors in DMD muscles as the future targets for anti-inflammatory drugsP2X7TLR2TLR2/4CCR2CXCR2CXCR1, CXCR2CXCR3CXCR2, CXCR4IL6RIntegrin, CD44
Genes (14): IL6, CXCL1, CXCL3, CCL2, CXCL11, SPP1, HMGB1, ATP8A2, CCL7, CCL8, HSPA1A, MIF, CXCL2, CXCL8

Column: dddt-10-2745.nxml--Receptors
Genes (6): IL6R, CXCR2, TLR2, CXCR3, CCR2, P2RX7
